Source: Rummagene, which extracts columns of genes from supplementary tables. Genes are given as human symbols even where the study used another organism, and not in the table's order.

Genes (5): RAMP3, CALCRL, RAMP2, RAMP1, ADM
Column: cells-09-02533.nxml--Gene_ID
Caption: expressed in the IM. A low amount of ADM was detected in the IM (**Table 1**)  mRNA expression for ADM and its receptor components in rat inner medullaADMCRLRRAMP1RAMP2RAMP3AQP1 (tDL marker)AQP2 (IMCD marker)

Paper: PMC7760190
